Source: Rummagene, which extracts columns of genes from supplementary tables. Genes are given as human symbols even where the study used another organism, and not in the table's order.

Genes (1291): A1CF, ABHD18, ABHD5, ABLIM1, ACAA2, ACADM, ACKR4, ACLY, ACOT13, ACP1, ACP3, ACSM5, ACTL7A, ACTR3, ACTR6, ACVR1C, ACVR2B, ADA, ADAM10, ADAM32, ADAMDEC1, ADAMTS5, ADAP1, ADGRL2, ADRB2, AFTPH, AGBL2, AGBL4, AGPS, AGTPBP1, AHI1, AIMP2, AIRIM, AK1, AK4, AK6, AKR1B1, ALG5, ALPI, ALPP, AMMECR1, AMZ2, ANGPT1, ANGPT2, ANGPTL8, ANKEF1, ANKLE1, ANKRD2, ANKRD7, ANLN, ANP32B, ANTKMT, ANXA1, ANXA13, ANXA5, AP1AR, AP1G1, AP3D1, AP3M2, APH1B, APP, AQP7, ARCN1, ARF3, ARF4, ARG1, ARGLU1, ARHGEF2, ARHGEF3, ARHGEF9, ARID3A, ARID4B, ARIH1, ARL3, ARL6IP5, ARL8B, ART4, ASAP2, ASB14, ASIC2, ASNS, ASPA, ASRGL1, ASTE1, ATF5, ATF7IP2, ATG2B, ATMIN, ATP10B, ATP1B2, ATP5F1B, ATP5F1C, ATP5F1E, ATP5IF1, ATP5MC3, ATP5MF, ATP5MG, ATP5MJ, ATP5PF, ATP5PO, ATP6V1B2, ATP6V1C1, AVPI1, B2M, BAALC, BBOF1, BCAS1, BCL11A, BCL6, BCLAF1, BEND5, BEX1, BEX3, BHLHE40, BICD1, BIRC2, BMP5, BMPR1A, BPGM, BPI, BTF3, BTG1, BTG4, BUD31, C11orf58, C12orf43, C18orf54, C2orf15, C2orf42, C3orf18, C4orf36, C5orf15, C5orf24, C9orf78, CAB39, CABCOCO1, CACNG2, CALM1, CALM2, CAMK2G, CAMKK1, CAND1, CAPN13, CAPRIN1, CAPZA1, CAPZB, CARF, CARS2, CASC3, CASQ2, CAV1, CCDC102B, CCDC122, CCDC34, CCDC6, CCDC7, CCDC70, CCDC9, CCDC90B, CCDC91, CCDC92, CCL16, CCL20, CCNB2, CCNH, CCR1, CCR6, CCT2, CCT3, CCT4, CCT6B, CCT7, CD1C, CD3E, CD3G, CD59, CD81, CDC40, CDH10, CDH19, CDH7, CDK2AP1, CDO1, CDX4, CDYL, CEP135, CEP162, CEP55, CEP57, CEP63, CETN1, CFAP53, CFAP68, CFD, CGRRF1, CHCHD2, CHD9, CHML, CHMP2A, CHMP5, CHRNA5, CHSY1, CIAPIN1, CIB1, CIDEA, CIRBP, CKLF, CKS1B, CLDN17, CLDN5, CLGN, CLIC5, CMC2, CNBP, CNN3, CNOT1, COA1, COBLL1, COIL, COL21A1, COMMD8, COPB1, COPS2, COPS3, COPS5, COX17, COX5A, COX6A1, COX6B1, COX7A2, COX7A2L, COX7B, COX7C, COXFA4, CPD, CPSF3, CREB1, CRIPTO, CRYBA1, CSAD, CSDE1, CSN1S1, CSNK1A1, CSNK1G1, CSNK2B, CSRNP3, CSRP3, CSTB, CSTF1, CTCF, CTPS1, CTSE, CTSF, CUL1, CUL4A, CUL5, CXCL8, CXorf58, CYB5A, CYP26B1, CYP27B1, CYP4F3, CYSLTR1, DAZ2, DAZAP2, DBI, DCAF6, DCN, DCX, DDX1, DDX25, DDX39A, DDX43, DDX47, DECR1, DEFA1, DEFA5, DEFB126, DEK, DERA, DERL1, DERL2, DGAT1, DGKB, DHFR, DHRS3, DHX15, DHX32, DIAPH2, DICER1, DIP2B, DKC1, DMC1, DMD, DNAAF11, DNAI7, DNAJA1, DNAJB2, DNAJC15, DNAJC25-GNG10, DNAJC4, DNALI1, DNM1L, DNMT1, DOHH, DPP6, DR1, DRC10, DRG1, DSG1, DSTN, DUSP13B, DUSP14, DUSP18, DUSP22, DYDC1, DYNC1I1, DYNLT1, DYNLT5, DZANK1, E2F3, EAPP, EBNA1BP2, ECHS1, ECM2, ECT2, EDEM3, EEF1A1, EEF1G, EEF2, EFHC1, EFHC2, EGR1, EI24, EIF2AK1, EIF2S1, EIF3D, EIF3F, EIF3H, EIF3L, EIF4A1, EIF4A2, EIF4G3, ELOB, ELOC, ELOVL6, ELP1, EMC2, EMC3, EMC7, ENO1, ENOPH1, ENOSF1, ENY2, EPB41L5, EPCAM, EPPIN, EPS15, ERAP2, ERGIC2, ESF1, ETFB, EXO5, EXOSC10, EXOSC2, EXOSC4, EXOSC9, EZH2, F2RL3, F8A1, FAABTP, FAF1, FAIM, FAIM2, FAM184A, FAM216A, FAN1, FASTKD4, FAU, FBXL13, FBXO28, FBXO40, FERMT1, FGF18, FGF20, FGF9, FGL1, FH, FHL5, FIBP, FKBP14, FKBP3, FLVCR2, FNDC3A, FOXJ1, FOXJ3, FOXM1, FRG1, FRY, FTH1, FUCA1, FUS, FXN, FXR1, FXYD7, G0S2, GABARAP, GABRA2, GABRB1, GABRG1, GADD45B, GALNT3, GDI2, GFOD1, GFPT1, GGH, GGNBP2, GGPS1, GID8, GINS1, GJC2, GLI3, GLO1, GLP1R, GLT8D1, GLYAT, GMNN, GMPS, GNAO1, GNB3, GNGT1, GNL2, GNL3, GNL3L, GNPAT, GNPDA1, GOLGA2, GOPC, GORASP2, GOSR1, GPC5, GPHN, GPNMB, GPR171, GPR37L1, GPSM2, GPX4, GRAMD1C, GRIA2, GRK4, GRK5, GRM3, GSG1, GSPT1, GSPT2, GTF2A2, GTF2B, GTF2H1, GTF2IRD1, GTF3A, GTPBP4, GUSB, GYG1, H2AC18, H2AC4, H2AZ1, HAAO, HAPLN1, HAUS2, HCAR3, HCCS, HCFC2, HDAC2, HDLBP, HECA, HEXB, HIGD1A, HINT1, HLA-DPB1, HMCES, HMMR, HNRNPA0, HNRNPL, HOXA5, HOXA7, HOXC10, HOXC6, HPGD, HPRT1, HRH4, HS3ST3A1, HSBP1, HSP90B1, HSPA14, HSPA4L, HSPBAP1, HSPH1, HTATSF1, HTRA4, IAPP, IARS2, IDH1, IDI1, IFI30, IFIH1, IFNGR2, IFT22, IFT56, IFT57, IFT88, IGF2BP2, IGF2BP3, IGFBP4, IL13RA2, IL1R2, IL1RAPL1, IL25, IL7, ILRUN, IMPA1, ING2, ING3, INHBA, INKA2, INPP4B, INPP5A, INSM1, INTS3, INTS8, IPO5, IQGAP1, IQGAP2, IRF2, ISCA1, ISL1, ITGAE, ITGB3BP, ITGB5, ITM2B, JAKMIP2, JHY, JPT1, JUN, KARS1, KATNA1, KCNH4, KCNH6, KCTD3, KDELR2, KDM5B, KHDRBS1, KIAA0408, KIF14, KIF20B, KIF2A, KIF5A, KIF5B, KIFAP3, KIT, KIZ, KLF17, KLHDC2, KLHL10, KLHL28, KLHL34, KLHL41, KLK13, KLRC2, KPNA2, KRAS, KRT38, KRT75, KTN1, LAMP2, LAMP3, LAMTOR3, LAMTOR5, LANCL1, LANCL2, LAPTM4A, LBH, LDHA, LDHB, LEMD3, LEP, LEPROTL1, LGR4, LHFPL6, LIN7A, LMO1, LPAR4, LPL, LRCH3, LRFN4, LRRC2, LRRFIP1, LRRFIP2, LRRTM2, LRRTM4, LSM1, LSM3, LTF, LYST, LYZL6, MAEA, MAFB, MAGEL2, MAK, MANF, MAP3K12, MAP4, MAPK11, MARCHF7, MARK3, MAS1, MAT2A, MATR3, MBD5, MBNL1, MBTD1, MCCC1, MCTS1, MEA1, MECOM, MED1, MED4, MED7, METAP2, METTL21A, METTL2B, MFAP3L, MFF, MFSD1, MFSD11, MGAT4A, MGST3, MIER3, MIF, MINDY3, MIOS, MKKS, MKRN1, MKRN2, MLLT3, MMADHC, MMD, MNS1, MOB3B, MOGAT1, MOK, MORF4L1, MORF4L2, MOSPD3, MPC1, MPDZ, MRGBP, MRGPRX2, MRPL22, MRPL39, MRPL46, MRPL58, MRPS15, MRPS22, MRPS30, MS4A5, MSH3, MSH6, MSMB, MTCH2, MTHFD2, MTNR1A, MTO1, MTX2, MYL12A, MYO6, MYOM2, NAA16, NACA, NADSYN1, NAMPT, NANOG, NAP1L4, NARF, NARS1, NBAS, NBR1, NCKAP1, NCS1, NDP, NDRG2, NDUFA1, NDUFA13, NDUFA3, NDUFA6, NDUFA7, NDUFA8, NDUFAB1, NDUFAF5, NDUFB4, NDUFB5, NDUFC1, NDUFS2, NDUFS6, NDUFV2, NDUFV3, NEDD1, NEFH, NEIL1, NELL1, NET1, NEUROD1, NEXN, NFU1, NGLY1, NIBAN3, NIF3L1, NIN, NIPSNAP2, NIPSNAP3B, NKX2-2, NKX2-3, NLGN4Y, NME2, NME5, NOC3L, NONO, NOP10, NOP53, NOVA2, NPC2, NPTN, NPTX1, NPY1R, NR1H3, NREP, NRG1, NRIP1, NSA2, NSF, NSMAF, NUBPL, NUCB2, NUDT1, NUDT21, NUDT4, NUFIP1, NUP107, NUP133, NUP155, NUP88, NUP93, NXT1, ODC1, OFD1, OGA, OLAH, OLFM1, OPRD1, OPTN, OR12D2, OR2S2, ORC2, ORC5, ORM2, OSBPL10, OSBPL1A, OVOL2, OXTR, P4HB, PABPC3, PADI1, PAF1, PAFAH1B1, PAFAH2, PALLD, PALS2, PANK2, PAPPA, PAQR6, PARK7, PARM1, PAWR, PBK, PBOV1, PBX2, PCDH9, PCDHB14, PCDHB8, PCM1, PCNP, PCSK2, PDE4C, PDE6D, PDHA2, PDIA6, PDK3, PDK4, PDPR, PDSS2, PDXK, PEA15, PEBP1, PELI1, PER2, PEX3, PFKP, PGAM2, PGLYRP4, PGR, PGRMC2, PHC1, PIGV, PIGX, PIK3C3, PIP, PIP5K1B, PKDREJ, PLA2R1, PLAAT1, PLEK2, PLEKHA5, PLK2, PLK4, PLRG1, PMEPA1, PMVK, PNMA1, PNMA8A, POF1B, POLE2, POLG2, POLH, POLR1D, POLR2B, POLR2D, POLR2E, POMP, PON1, POP4, POU3F2, PPCS, PPFIBP1, PPIB, PPIL6, PPM1D, PPP1CC, PPP1R2, PPP1R7, PPP2R3C, PPP2R5C, PPP3CB, PPP3CC, PPP4R1, PRC1, PRDX4, PRDX6, PRELP, PRKACG, PRKAR2A, PRPF19, PRPH, PRPS2, PSAP, PSMA1, PSMA2, PSMA5, PSMA7, PSMB1, PSMB2, PSMB4, PSMB7, PSMC2, PSMC6, PSMD1, PSMD14, PSMD4, PSMD6, PSMD7, PSMD8, PSME1, PSMG1, PTCD3, PTCHD1, PTER, PTGES, PTGIS, PTGS2, PTPN9, PTPRR, PTTG1, PTTG1IP, PUM1, PWP1, QSOX1, RAB11FIP2, RAB1A, RAB3IL1, RAB5IF, RAB8B, RAB9A, RACK1, RAD21, RAE1, RAET1E, RANBP9, RAP1A, RAPGEFL1, RARG, RASGRP1, RB1CC1, RBBP5, RBBP7, RBFOX1, RBM14, RBM15, RBM22, RBM47, RBP2, RCN1, RCN2, RCOR3, REEP4, RER1, RETREG1, RETREG2, REV1, REXO2, REXO5, RFX3, RGS17, RGS2, RIMS1, RIMS2, RMDN1, RMDN2, RNF114, RNF32, RNF34, RNGTT, ROPN1, ROR1, RPF1, RPGR, RPGRIP1, RPL10A, RPL11, RPL12, RPL13A, RPL15, RPL18, RPL19, RPL22, RPL24, RPL27, RPL28, RPL29, RPL3, RPL31, RPL32, RPL34, RPL35, RPL36A, RPL36AL, RPL37A, RPL38, RPL4, RPL5, RPL6, RPL7, RPL7A, RPL8, RPLP0, RPS10, RPS11, RPS13, RPS15, RPS16, RPS17, RPS18, RPS19, RPS2, RPS20, RPS23, RPS27, RPS27L, RPS29, RPS3A, RPS4X, RPS4Y1, RPS5, RPS6, RPS8, RPS9, RRAGA, RSL24D1, RSPH14, RTCA, RTN4R, RTRAF, RUNX1T1, RUNX3, RXYLT1, S100A14, S100PBP, SAA4, SACM1L, SAMM50, SAP130, SAR1B, SARAF, SAT1, SAV1, SAYSD1, SBNO1, SCCPDH, SCD5, SCEL, SCML1, SCN11A, SCN2A, SCP2, SDHA, SDHC, SEC11A, SEC24D, SEC61G, SELENOF, SELENOP, SEM1, SEMA3E, SEMA6D, SEPHS2, SEPTIN2, SEPTIN9, SERP1, SETBP1, SF3B1, SFPQ, SH2B3, SH3BGRL, SHCBP1L, SHOX, SIGLEC7, SIK3, SINHCAF, SLC13A1, SLC13A4, SLC17A6, SLC20A1, SLC22A13, SLC22A2, SLC22A7, SLC25A13, SLC25A28, SLC25A4, SLC25A5, SLC26A3, SLC26A4, SLC2A13, SLC2A5, SLC2A8, SLC35A1, SLC35G3, SLC35G5, SLC38A4, SLC47A1, SLC4A1AP, SLC5A3, SLC7A1, SLC9B1, SLCO1A2, SLCO6A1, SLIRP, SLK, SLTM, SLU7, SMAD2, SMARCA5, SMC4, SMC6, SMCP, SMYD3, SNAP23, SNAP91, SNCA, SNCAIP, SNIP1, SNRPN, SNTG1, SNX2, SOHLH2, SORBS1, SOX5, SPA17, SPACA1, SPACA9, SPARC, SPATA17, SPATA6, SPATA7, SPEN, SPG11, SPG21, SPINK2, SPMAP2, SPTLC3, SRD5A3, SRP14, SRP19, SRP9, SRPK1, SRRT, SRSF10, SRSF12, SSBP1, SSR2, STAT1, STAT4, STAT5B, STC1, STK26, STK3, STK39, STRAP, STX8, SUCLA2, SUGT1, SULT1A1, SUMO3, SUPT4H1, SUV39H1, SYNCRIP, SYPL1, TAAR2, TACC1, TACC3, TACR2, TAF10, TAF1L, TAF5, TALDO1, TAP1, TARDBP, TASOR2, TBC1D15, TBK1, TBP, TBPL1, TCEAL4, TCERG1, TCF7, TCFL5, TDG, TEK, TEP1, TERF2IP, TEX2, TFRC, TGFBI, THOC1, THOC7, TIMD4, TIMM9, TIMP1, TIPIN, TLCD3A, TLR6, TM9SF3, TMCO5A, TMED5, TMEM144, TMEM156, TMEM243, TMEM248, TMEM267, TMEM50B, TMEM59, TMEM62, TMEM70, TMPRSS15, TMT1A, TNFAIP6, TNFRSF4, TNFSF15, TOLLIP, TOMM34, TOMM7, TOMM70, TOP2B, TPK1, TPP1, TPSB2, TRA2B, TRAM1, TRAPPC12, TRAPPC2L, TRIB1, TRIM13, TRIM49, TRIP12, TSBP1, TSG101, TSPAN13, TSPAN15, TSPAN3, TTC1, TTC12, TTC3, TTC4, TTLL7, TXNIP, TYW2, UBA5, UBAC1, UBE2D2, UBE2U, UBE4A, UBP1, UFC1, UFSP2, UGP2, UGT2B15, UIMC1, UMPS, UNC50, UNC5C, UPF2, UQCRC1, UQCRC2, USH1G, USP1, USP13, USP16, USP6, USP8, UTP11, UXT, VAMP7, VAMP8, VENTX, VN1R2, VPS26A, VPS41, VPS54, VRK3, WARS1, WASF1, WASHC3, WBP2NL, WDR19, WDR26, WDR88, WFDC9, WIF1, WTAP, XBP1, XIAP, XKR6, XRCC2, YBX2, YBX3, YPEL1, YWHAQ, ZBBX, ZBTB11, ZC2HC1C, ZC3H14, ZC3H15, ZC3HAV1, ZCCHC8, ZMPSTE24, ZMYM1, ZNF106, ZNF124, ZNF136, ZNF14, ZNF146, ZNF165, ZNF22, ZNF318, ZNF415, ZNF430, ZNF646, ZNF667, ZNF669, ZNF695, ZNF770, ZNF839, ZPBP, ZSCAN18, ZWILCH
Column: mbrc-14-271-s001.xlsx-supplementary_sheet_2-Unnamed_6

Genes (791): A1CF, ABRAXAS1, ABRAXAS2, ACTB, ACTL6A, ACTL6B, ACTR3B, ACTR5, ACTR6, ACTR8, ADNP, AEBP2, AICDA, AIRE, ALKBH1, ALKBH4, ALKBH5, ANP32A, ANP32B, ANP32E, APBB1, APEX1, APOBEC1, APOBEC2, APOBEC3A, APOBEC3B, APOBEC3C, APOBEC3D, APOBEC3F, APOBEC3G, APOBEC3H, ARID1A, ARID1B, ARID2, ARID4A, ARID4B, ARRB1, ASF1A, ASF1B, ASH1L, ASH2L, ASXL1, ASXL2, ASXL3, ATAD2, ATAD2B, ATF2, ATF7IP, ATM, ATN1, ATR, ATRX, ATXN7, ATXN7L3, AURKA, AURKB, AURKC, BABAM1, BABAM2, BACC1, BAHD1, BANP, BAP1, BARD1, BAZ1A, BAZ1B, BAZ2A, BAZ2B, BCOR, BCORL1, BMAL1, BMI1, BPTF, BRCA1, BRCA2, BRCC3, BRD1, BRD2, BRD3, BRD4, BRD7, BRD8, BRD9, BRDT, BRMS1, BRMS1L, BRPF1, BRPF3, BRWD1, BRWD3, BUB1, CARM1, CBLL1, CBX1, CBX2, CBX3, CBX4, CBX5, CBX6, CBX7, CBX8, CDC6, CDC73, CDK1, CDK17, CDK2, CDK3, CDK5, CDK7, CDK9, CDY1, CDY1B, CDY2A, CDY2B, CDYL, CDYL2, CECR2, CELF1, CELF2, CELF3, CELF4, CELF5, CELF6, CENPC, CHAF1A, CHAF1B, CHD1, CHD1L, CHD2, CHD3, CHD4, CHD5, CHD6, CHD7, CHD8, CHD9, CHEK1, CHRAC1, CHTOP, CHUK, CIT, CLNS1A, CLOCK, CRB2, CREBBP, CSNK2A1, CTBP1, CTBP2, CTCF, CTCFL, CTR9, CUL1, CUL2, CUL3, CUL4A, CUL4B, CUL5, CXXC1, DAPK3, DAXX, DDB1, DDB2, DDX17, DDX21, DDX5, DDX50, DEK, DHX9, DMAP1, DNAJC1, DNAJC2, DND1, DNMT1, DNMT3A, DNMT3B, DNMT3L, DNTTIP2, DOT1L, DPF1, DPF2, DPF3, DPPA3, DPY30, DR1, DTX3L, DZIP3, E2F6, EED, EEF1AKMT3, EEF1AKMT4, EHMT1, EHMT2, EID1, EID2, EID2B, EIF4A3, ELP1, ELP2, ELP3, ELP4, ELP5, ELP6, EMSY, ENY2, EP300, EP400, EPC1, EPC2, ERBB4, ERCC6, EXOSC1, EXOSC2, EXOSC3, EXOSC4, EXOSC5, EXOSC6, EXOSC7, EXOSC8, EXOSC9, EYA1, EYA2, EYA3, EYA4, EZH1, EZH2, FBL, FBRS, FBRSL1, FOXA1, FOXO1, FOXP1, FOXP2, FOXP3, FOXP4, FTO, GADD45A, GADD45B, GADD45G, GATAD1, GATAD2A, GATAD2B, GFI1, GFI1B, GLYR1, GSE1, GTF2I, GTF3C4, HASPIN, HAT1, HCFC1, HCFC2, HDAC1, HDAC10, HDAC11, HDAC2, HDAC3, HDAC4, HDAC5, HDAC6, HDAC7, HDAC8, HDAC9, HDGF, HDGFL2, HELLS, HIF1AN, HINFP, HIRA, HIRIP3, HJURP, HLCS, HLTF, HMG20A, HMG20B, HMGB1, HMGN1, HMGN2, HMGN3, HMGN4, HMGN5, HNRNPL, HNRNPM, HNRNPU, HP1BP3, HR, HSFX3, HSPA1A, HSPA1B, HUWE1, IKZF1, IKZF3, ING1, ING2, ING3, ING4, ING5, INO80, INO80B, INO80C, INO80D, INO80E, JADE1, JADE2, JADE3, JAK2, JARID2, JDP2, JMJD1C, JMJD6, KANSL1, KANSL2, KANSL3, KAT2A, KAT2B, KAT5, KAT6A, KAT6B, KAT7, KAT8, KDM1A, KDM1B, KDM2A, KDM2B, KDM3A, KDM3B, KDM4A, KDM4B, KDM4C, KDM4D, KDM4E, KDM5A, KDM5B, KDM5C, KDM5D, KDM6A, KDM6B, KDM7A, KDM8, KEAP1, KHDRBS1, KLF18, KMT2A, KMT2B, KMT2C, KMT2D, KMT2E, KMT5A, KMT5B, KMT5C, L3MBTL1, L3MBTL2, L3MBTL3, L3MBTL4, LAS1L, LBR, LEO1, LRWD1, MAGOH, MAP3K7, MAPKAPK3, MASTL, MAX, MAZ, MBD1, MBD2, MBD3, MBD4, MBD5, MBD6, MBIP, MBNL1, MBNL3, MBTD1, MCRS1, MDC1, MEAF6, MECP2, MEN1, METTL13, METTL14, METTL16, METTL21A, METTL3, METTL4, MGA, MIS18A, MIS18BP1, MLLT1, MLLT10, MLLT6, MORF4L1, MORF4L2, MOV10, MPHOSPH8, MPND, MRGBP, MSH6, MSL1, MSL2, MSL3, MST1, MTA1, MTA2, MTA3, MTF2, MYBBP1A, MYO1C, MYSM1, NAA60, NAP1L1, NAP1L2, NAP1L4, NASP, NAT10, NBN, NCOA1, NCOA2, NCOA3, NCOA6, NCOR1, NCOR2, NEK6, NEK9, NFRKB, NFYB, NFYC, NIPBL, NOC2L, NPAS2, NPM1, NPM2, NSD1, NSD2, NSD3, NSL1, NSRP1, NSUN2, NSUN6, NTMT1, NTMT2, NUCLEOLIN, NUP98, OGA, OGT, OIP5, PADI1, PADI2, PADI3, PADI4, PAF1, PAGR1, PAK2, PARG, PARP1, PARP2, PARP3, PAXIP1, PBK, PBRM1, PCGF1, PCGF2, PCGF3, PCGF5, PCGF6, PCNA, PDP1, PELP1, PHC1, PHC2, PHC3, PHF1, PHF10, PHF12, PHF13, PHF14, PHF19, PHF2, PHF20, PHF20L1, PHF21A, PHF8, PHIP, PIWIL4, PKM, PKN1, POGZ, POLE3, PPARGC1A, PPM1G, PPP2CA, PPP4C, PPP4R2, PPP4R3A, PPP4R3B, PQBP1, PRDM1, PRDM11, PRDM12, PRDM13, PRDM14, PRDM16, PRDM2, PRDM4, PRDM5, PRDM6, PRDM7, PRDM8, PRDM9, PRKAA1, PRKAA2, PRKAB1, PRKAB2, PRKAG1, PRKAG2, PRKAG3, PRKCA, PRKCB, PRKCD, PRKDC, PRMT1, PRMT2, PRMT5, PRMT6, PRMT7, PRMT8, PRMT9, PRPF31, PRR14, PSIP1, PTBP1, PUF60, RAD51, RAD54B, RAD54L, RAD54L2, RAG1, RAG2, RAI1, RARA, RB1, RBBP4, RBBP5, RBBP7, RBFOX1, RBM11, RBM15, RBM15B, RBM17, RBM24, RBM25, RBM4, RBM5, RBM7, RBM8A, RBMY1A1, RBX1, RCC1, RCOR1, RCOR3, REST, RING1, RIOX1, RIOX2, RLIM, RMI1, RNF168, RNF2, RNF20, RNF40, RNF8, RNPS1, RPS6KA3, RPS6KA4, RPS6KA5, RPUSD3, RRP8, RSF1, RSRC1, RUVBL1, RUVBL2, RYBP, SAFB, SAP130, SAP18, SAP25, SAP30, SAP30L, SATB1, SATB2, SCMH1, SCML2, SCML4, SENP1, SENP3, SET, SETD1A, SETD1B, SETD2, SETD3, SETD5, SETD6, SETD7, SETDB1, SETDB2, SETMAR, SF3B1, SF3B3, SFMBT1, SFMBT2, SFPQ, SFSWAP, SGF29, SHPRH, SIN3A, SIN3B, SIRT1, SIRT2, SIRT6, SIRT7, SKP1, SLF1, SLU7, SMARCA1, SMARCA2, SMARCA4, SMARCA5, SMARCAD1, SMARCAL1, SMARCB1, SMARCC1, SMARCC2, SMARCD1, SMARCD2, SMARCD3, SMARCE1, SMYD1, SMYD2, SMYD3, SMYD4, SNAI2, SP1, SP100, SP140, SPEN, SPOP, SRCAP, SRRM4, SRSF1, SRSF10, SRSF12, SRSF3, SRSF6, SS18L1, SS18L2, SSRP1, STK4, SUDS3, SUPT16H, SUPT3H, SUPT6H, SUPT7L, SUV39H1, SUV39H2, SUZ12, SYNCRIP, TADA1, TADA2A, TADA2B, TADA3, TAF1, TAF10, TAF12, TAF1L, TAF2, TAF3, TAF4, TAF5, TAF5L, TAF6, TAF6L, TAF7, TAF8, TAF9, TAF9B, TBL1XR1, TDG, TDRD3, TDRD7, TDRKH, TET1, TET2, TET3, TEX10, TFDP1, TFPT, THRAP3, TLE1, TLE2, TLE4, TLK1, TLK2, TNP1, TNP2, TONSL, TOP2A, TOP2B, TP53, TP53BP1, TRA2B, TRIM16, TRIM24, TRIM27, TRIM28, TRIM33, TRRAP, TRUB2, TSSK6, TTK, TYW5, U2AF2, UBE2A, UBE2B, UBE2D1, UBE2D3, UBE2E1, UBE2H, UBE2N, UBE2T, UBN1, UBR2, UBR5, UBR7, UCHL5, UHRF1, UHRF2, UIMC1, USP11, USP12, USP15, USP16, USP17L2, USP21, USP22, USP3, USP36, USP44, USP46, USP49, USP7, UTY, VDR, VIRMA, VPS72, VRK1, WAC, WDR5, WDR77, WDR82, WSB2, WTAP, YAF2, YEATS2, YEATS4, YTHDC1, YWHAB, YWHAE, YWHAZ, YY1, ZBTB16, ZBTB33, ZBTB7A, ZBTB7C, ZC3H13, ZCWPW1, ZFP57, ZGPAT, ZHX1, ZMYM2, ZMYM3, ZMYND11, ZMYND8, ZNF217, ZNF516, ZNF532, ZNF541, ZNF592, ZNF687, ZNF711, ZNHIT1, ZRANB3, ZZZ3
Column: mbrc-14-271-s001.xlsx-supplementary_sheet_3-Unnamed_1

Genes (63): A1CF, ACTR6, ANP32B, ARID4B, CDYL, CHD9, CTCF, CUL1, CUL4A, CUL5, DEK, DNMT1, DR1, ENY2, EXOSC2, EXOSC4, EXOSC9, EZH2, GADD45B, HCFC2, HDAC2, ING2, ING3, KDM5B, KHDRBS1, MBD5, MBNL1, MBTD1, METTL21A, MORF4L1, MORF4L2, MRGBP, MSH6, NAP1L4, PADI1, PAF1, PBK, PHC1, RBBP5, RBBP7, RBFOX1, RBM15, RCOR3, SAP130, SF3B1, SFPQ, SLU7, SMARCA5, SMYD3, SPEN, SRSF10, SRSF12, SUV39H1, SYNCRIP, TAF10, TAF1L, TAF5, TDG, TOP2B, TRA2B, UIMC1, USP16, WTAP
Column: mbrc-14-271-s001.xlsx-supplementary_sheet_4-Unnamed_1

Genes (50): A1CF, ACTR6, ANP32B, ARID4B, CDYL, CHD9, CTCF, CUL1, CUL4A, CUL5, DNMT1, DR1, ENY2, EXOSC2, EXOSC9, EZH2, HCFC2, HDAC2, ING3, KDM5B, KHDRBS1, MBD5, MBNL1, MBTD1, METTL21A, MORF4L1, MSH6, NAP1L4, PADI1, PAF1, PHC1, RBBP5, RBBP7, RBFOX1, RCOR3, SAP130, SFPQ, SLU7, SMARCA5, SPEN, SRSF10, SRSF12, SYNCRIP, TAF10, TAF1L, TOP2B, TRA2B, UIMC1, USP16, WTAP
Column: mbrc-14-271-s001.xlsx-supplementary_sheet_6-Supplementary_Table_S6_IGF2BP2_target_proteins

Paper: PMC12426961
